Paper: PMC7559192
Gene lists read by software from the paper's tables and supplementary files (Rummagene). Names were converted to human gene symbols, whatever the organism studied; row order is not kept.

Column: 13059_2020_2166_MOESM5_ESM.xlsx-Supplementary_Table_4-Factor
Caption: enriched for cell cycle and sterol metabolic pathways from GSEA [63, 64] analysis (Fig. **5**)  Additional file 5: Table S4. LISA inference of transcription regulators that may best account for the differentially expressed genes
Genes (52): DLX5, JUND, ATF4, VDR, MYOD1, HDAC3, MED1, FOSL2, MXI1, PPARG, RUNX1, RXRG, RUNX2, POU5F1, NIPBL, STAT5A, BRD4, NCOR1, YAP1, SOX2, NFATC1, KMT2B, NR3C1, CHD4, HDAC1, NR6A1, KLF5, PBX1, MSX1, FOXA1, CRTC2, CREBBP, MYC, JUNB, POLR2A, SP1, SP7, SMARCA4, CEBPA, RXRA, EP300, CEBPB, KLF3, KLF4, ESR1, ETV4, ETV6, EBF2, NFIA, ATF2, TEAD4, TEAD1

Column: 13059_2020_2166_MOESM4_ESM.xlsx-Supplementary_Table_3-Transcription_Factor
Caption: to RNA-seq, PCA on the ATAC-seq data also suggests distinct epigenetic changes between line B0**4**  Additional file 4: Table S3. Cistrome Toolkit inference of transcription regulators with highest overlap with differential ATAC-seq peaks
Genes (398): SUV39H1, VDR, TCF7L1, TBX3, MAFK, BRD3, ELF5, SFMBT1, NR1H2, FOSL2, TAF7L, MZF1, TEAD2, ASH2L, MTOR, TNNI2, EGR2, ATOH1, PHC1, PAXIP1, CHRM2, BMAL1, SOX6, PER2, RUNX3, LYL1, BMI1, GPS2, EGR1, MYC, MRTFA, HEXIM1, HNF4A, MECP2, NEUROD1, FEZF2, STAG2, TMPRSS4, NFYC, CEBPB, ATF2, MYB, CEBPA, MEF2A, CDK7, FOSB, PAX5, PHF19, IRF8, HIRA, NUCKS1, NCAPD3, DICER1, STAT5A, CTR9, ELF1, EBF1, ING1, GFI1B, FOXA2, KDM6B, BRD2, AURKB, ATF3, PPARGC1A, ESRRA, ZNF322, CBX8, STAT1, PITX1, CDX2, NFATC1, NEUROD2, TFAP2A, ERG, MYF5, MED12, RARA, PRDM4, POLR2B, MAZ, NIPBL, CTNNB1, ETV6, PAX6, SREBF1, TBX5, JUN, ASCL2, TCF7, PAX3, CRY1, HCFC1, PAX7, CREBBP, DDIT3, TBP, EHMT2, CHD1, MEN1, H2AX, RAD51, ERCC3, CHD4, NCOR2, SMAD3, KDM4D, CLOCK, BACH2, NPAS4, KDM1A, POLR3A, STAT3, JARID2, EHF, TFE3, LDB1, TBX20, SOX3, ESRRB, NCOA1, AICDA, CTCFL, NKX2-5, SRC, NR3C1, SIRT1, IRF3, MBD3, SMARCC2, ZFP57, POLR2A, BATF, JUND, ELL3, EED, KDM4B, NFE2L2, FOS, CLK1, MYOD1, SOX9, ASH1L, CDK9, YY1, MYCN, NCOA2, TET2, SIX2, NR1D2, HDAC3, BHLHE40, IRF4, FOXO1, FOXP3, TBXT, MSX1, SRF, PRDM14, YAP1, RNF2, RUNX2, CHD2, TAF1, NOTCH1, KLF5, DMC1, BRCA1, SETDB1, THAP11, TEAD4, MBD2, NFIB, KDM2B, DNMT3L, E2F4, CTCF, WDR5, NELFA, H1-3, RXRA, RAG2, RBPJL, ARID3A, OLIG2, AHR, MBD4, TCF4, THRB, RFX1, SOX17, SMAD2, SOX4, EOMES, UTF1, CDK8, GATA4, STAG1, SMAD1, SIN3B, GATA2, NELFB, KDM4A, KMT2A, USP16, EP300, TP53, NFE2, ETS2, SMC3, CBX5, MED1, REPIN1, USF2, NFYB, SPI1, GTF2F1, OTX2, NRF1, ZNF143, MYOG, GLI1, OVOL2, AR, NANOG, ZFP42, MAX, CREB1, E2F1, ZBTB17, CXXC1, ATRX, ZNF335, JUNB, STAT4, KLF3, ATF4, MLLT3, RAP1A, BRD4, CUX2, IRF1, H2AZ1, CBX7, GFI1, TAF3, HDAC2, PPARA, H1-0, EZH1, MAFF, CRX, GTF2B, KLF4, TFAP2C, NR5A2, PTF1A, TBX21, HOXB4, NPAS2, NR1D1, OGT, SMARCA4, MEIS1, POLR3D, TAL1, NR2F2, RUNX1, KAT2B, USF1, CHD7, PHOX2A, ASCL1, EZH2, ZFX, NR6A1, MYBL1, SIN3A, LHX3, POLR3G, ETS1, SUPT6H, GTF2A1, RCOR1, HSF1, MITF, MAPK8, GRIP1, ERF, NKX6-1, SUV39H2, PBX1, RXRG, RBBP5, STAT5B, RYBP, TRIM28, NKX2-1, ZNF384, PER1, GRHL3, KDM2A, RELA, TFCP2, HOXA9, RELB, BCL6, PHF20, ELK4, NCOA3, CAPG, MEF2D, NFYA, PSMB1, HOXC9, KDM5C, SPNS1, RBPJ, KDM6A, CBX3, AFF4, HSF2, BCL11A, MAF, RORC, IKZF3, KDM5B, UBTF, POU5F1, SOX11, KDM5A, REL, TET1, LMO2, KAT8, ISL1, IKZF1, ATF7IP, ESR1, SMARCA5, KMT2B, GLI3, JMJD6, MAFA, PRDM1, SUZ12, KLF1, SOX2, ZC3H11A, ZMIZ1, POU3F1, KMT2C, MBD1, POU3F2, SUPT5H, ZFPM1, HIF1A, INO80, FLI1, PPARG, GATA3, REST, ELL, SP1, HDAC1, POLR3GL, FOXO3, SRSF1, ZKSCAN1, MTF2, E2F3, SS18, GTF2E2, CRY2, MXI1, LHX2, ELL2, GATA1, HELLS, ATF7, NELFE, SRSF2, STAT6, KDM4C, ELK1, NKX3-1, NCOR1, MRTFB, FOXA1, DPY30, LUZP1, SMC5, RAD21, RARG, SMC1A, LBR, CBFB, NFIC
